Source: Rummagene, which extracts columns of genes from supplementary tables. Genes are given as human symbols even where the study used another organism, and not in the table's order.

Genes (29): ADTRP, AHNAK, AKAP12, ASAP1, DNAJB4, DTNBP1, FAT3, FTO, GDI2, HDAC4, IKZF2, IRX6, LMO7, MAP3K1, MARK3, MXI1, NIPAL3, NWD2, PPFIBP2, PTPN14, RASA3, RREB1, SLC24A4, SLC24A5, SYNE2, TFAP2B, TMEM163, ZFP36L1, ZNG1A
Column: nihms-1574209.nxml--Gene
Caption: these complementary approaches identified a total of 85 discrete loci (Figure 2; Supplementary Table 1**4**)  Genes identified by TWAS outside of regions identified in the total cutaneous melanoma GWAS meta-analysis. For each gene with a Bonferroni-corrected P-value cutoff in melanocytes (PTWAS < 3.22 × 10−6), or skin-related tissue types (PTWAS < 5.28 × 10−7) that does not overlap with an existing cutaneous melanoma region we report the local peak cutaneous melanoma variant from the total confirmed plus self-report GWAS meta-analysis, and TWAS Z score. Full results for all genes with a PTWAS < 1.48 × 10−5 can be found in Supplementary Tables 10,12. CBWD1 and C9orf66 are within 1 Mb of each other and are merged into a single locus. * RP11-676J12.7 was identified using sun-exposed skin expression data from GTEx (Supplementary Table 12), while all other genes were identified using melanocyte gene expressionGeneNIPAL3RCAN3NOTCH2PTPN14CBWD1C9orf66SYNE2IRX6RP11-676J12.7*

Genes (7): IRX6, NIPAL3, NOTCH2, PTPN14, RCAN3, SYNE2, ZNG1A
Column: nihms-1574209.nxml--Unnamed_0

Genes (44): AGR3, AHR, ATM, BACH2, BAIAP2L2, CASP8, CCND1, CDH1, CDK10, CDKAL1, CDKN2B, CLPTM1L, CYP1B1, DCST2, DSTYK, DTNB, FHIP2B, GPR37, HAL, HERC2, HLA-DQB2, KIAA0930, MC1R, MCF2L, MFSD12, MITF, MKLN1, MTAP, MX2, MYNN, PLXNB2, PPARGC1B, RALY, RAPGEF1, RAPGEF5, RTEL1, SLC45A2, STN1, TERT, TLCD5, TP53, TUBB3, TYR, TYRP1
Column: NIHMS1574209-supplement-2.xlsx-Supplementary_Table_3-Unnamed_5
Caption: the Mediterranean – a highly sun exposed population often under-represented in cutaneous melanoma studies (**Supplementary Table 1**)

Genes (59): ADGRV1, AGR3, AHR, ATM, BACH2, CASP9, CCND1, CDH1, CDK10, CDKAL1, CDKN2A, CDKN2B, CERS2, CLPTM1L, CYP1B1, DSTYK, DTNB, FHIP2B, FMN1, FOXD3, GPR37, GPRC5A, HAL, HDGFL1, HLA-DQB2, KIAA0930, KLF4, LMO3, MC1R, MCF2L, MED13L, MFSD12, MITF, MKLN1, MPHOSPH6, MSC, MTAP, MX2, MYNN, OCA2, PARP1, PLA2G6, PLXNB2, PPARGC1B, RALY, RAPGEF1, RAPGEF5, RTEL1, SLC45A2, SOX6, STN1, TERT, TLCD5, TMEM38B, TP53, TUBB3, TYR, TYRP1, ZBTB7B
Column: NIHMS1574209-supplement-2.xlsx-Supplementary_Table_3-Unnamed_6
Caption: the Mediterranean – a highly sun exposed population often under-represented in cutaneous melanoma studies (**Supplementary Table 1**)

Genes (46): AKAP12, ANO9, ASAP1, ATM, ATP11A, CASP8, CCND1, CDH1, CDKAL1, CLPTM1L, CYP1B1, DCST2, DOCK8, DSTYK, DTNB, FHIP2B, FMN1, FTO, GPR37, HERC2, JARID2, KIAA0930, MC1R, MFSD12, MITF, MPHOSPH6, MTAP, MX2, MYNN, NOTCH2, PARP1, PGCKA1, PLA2G6, PLXNB2, RALY, RAPGEF1, RTEL1, SLC45A2, STN1, SYNE2, TASOR2, TFAP2B, TLCD5, TP53, TYR, TYRP1
Column: NIHMS1574209-supplement-2.xlsx-Supplementary_Table_9-Unnamed_6
Caption: the Mediterranean – a highly sun exposed population often under-represented in cutaneous melanoma studies (**Supplementary Table 1**)

Genes (63): ADGRV1, AHR, AKAP12, ASAP1, ATM, ATP11A, CASP8, CCND1, CDH1, CDKAL1, CERS2, CLPTM1L, CYP1B1, DOCK8, DSTYK, DTNBP1, FHIP2B, FMN1, FTO, GPR37, GPRC5A, HDGFL1, IRX6, KIAA0930, KITLG, KLF4, MC1R, MED13L, MFSD12, MITF, MKLN1, MPHOSPH6, MSC, MTAP, MX2, MYNN, NOTCH2, NWD2, OCA2, OSMR, PARP1, PLA2G6, PLXNB2, PPA2, PPARGC1B, RALY, RAPGEF1, RTEL1, SIGIRR, SLC45A2, SOX6, STN1, SYNE2, TASOR2, TFAP2B, TLCD5, TMEM38B, TP53, TYR, TYRP1, ZBTB7B, ZFP36L1, ZNF281
Column: NIHMS1574209-supplement-2.xlsx-Supplementary_Table_9-Unnamed_7
Caption: the Mediterranean – a highly sun exposed population often under-represented in cutaneous melanoma studies (**Supplementary Table 1**)

Genes (9): ASIP, BAIAP2L2, CASP8, CLPTM1L, GDI2, MPHOSPH6, PARP1, TLCD5, ZNG1A
Column: NIHMS1574209-supplement-2.xlsx-Supplementary_Table_9-Unnamed_8
Caption: the Mediterranean – a highly sun exposed population often under-represented in cutaneous melanoma studies (**Supplementary Table 1**)

Genes (28): ADD3, AHNAK, AKAP12, AMPD3, ARHGAP20, ATP10A, CDH3, CLPTM1L, DNAJB4, DSTYK, HERC2, KIAA0930, LMO7, MARK3, MC1R, NIPAL3, PIGU, PLXNB2, PPFIBP2, RAP2B, RASA3, SLC24A4, SLC24A5, SLC45A2, SYNE2, TMEM163, TYR, TYRP1
Column: NIHMS1574209-supplement-2.xlsx-Supplementary_Table_10-Unnamed_6
Caption: the Mediterranean – a highly sun exposed population often under-represented in cutaneous melanoma studies (**Supplementary Table 1**)

Genes (48): ADGRV1, ADTRP, AHNAK, AKAP12, AMPD3, ARHGAP20, ATP10A, BCR, CDH3, CDKN2B, CLPTM1L, DNAJB4, DNMT3A, DOCK8, DSTYK, FAT3, IKZF2, IRX3, KIAA0930, LMO7, LRRN2, MAP3K1, MARK3, MC1R, MED13L, MITF, MKLN1, MXI1, NIPAL3, OCA2, PIGU, PLXNB2, PPFIBP2, PTPN14, RAP2B, RASA3, RREB1, SLC24A4, SLC24A5, SLC45A2, SYNE2, TMEM163, TMEM38B, TPCN2, TYR, TYRP1, ZFP36L1, ZNF337
Column: NIHMS1574209-supplement-2.xlsx-Supplementary_Table_10-Unnamed_7
Caption: the Mediterranean – a highly sun exposed population often under-represented in cutaneous melanoma studies (**Supplementary Table 1**)

Genes (35): ACSF3, APOLD1, ARNT, CASP8, CDH1, CDK10, CTSS, DEF8, EMP1, FANCA, GPRC5A, HEBP1, IRX6, MAFF, MAP1LC3A, MMP24OS, MSC, MTAP, MX2, NIPAL3, NOTCH2, OCA2, PARP1, PROCR, PTPN14, RCAN3, SPIRE2, SYNE2, TANGO6, TRPC4AP, TUBB3, TYR, UQCC1, ZFP90, ZNG1A
Column: NIHMS1574209-supplement-2.xlsx-Supplementary_Table_11-Supplementary_Table_11_Top_melanoma_TWAS_genes_using_melanocyte_eQTL_data_as_a_reference
Caption: the Mediterranean – a highly sun exposed population often under-represented in cutaneous melanoma studies (**Supplementary Table 1**)

Genes (60): ACSF3, ADAM15, AHCY, ANXA9, ARNT, ASIP, BAIAP2L2, CASP8, CDH15, CDK10, CERS2, CHMP1A, CLPTM1L, CPNE7, CTSS, DBNDD1, DRC4, ECM1, EDEM2, EPB41L1, FANCA, FLACC1, GBA1, GGT7, GOLPH3L, GSS, HAL, HORMAD1, MAFF, MAP1LC3A, MC1R, MMP24, MMP24OS, MPHOSPH6, MSC, MTAP, MX2, MYH7B, NCOA6, PARP1, PIGU, PLA2G6, PROCR, PSMD4, RBM39, SACK1C, SETDB1, SLC22A31, SPATA2L, SPATA33, SPIRE2, STN1, TMEM184B, TP53INP2, TRPC4AP, TUBB3, UQCC1, VPS9D1, ZBTB7B, ZNF276
Column: NIHMS1574209-supplement-2.xlsx-Supplementary_Table_12-Unnamed_1
Caption: the Mediterranean – a highly sun exposed population often under-represented in cutaneous melanoma studies (**Supplementary Table 1**)

Genes (192): ACAT1, ACBD4, ACSF3, ACSS2, ACTL10, ADAM15, ADD3, ADGRV1, AGR3, AHCY, ANKRD11, ANXA9, AP4B1, APH1A, APRT, ARHGEF37, ARL17B, ARNT, ASIP, ATP11A, BAIAP2L2, BCL2L15, BNIPL, BPIFA2, BZW1, C1QTNF3, C22orf23, CASP10, CASP8, CBFA2T2, CCDC38, CDC42SE1, CDH1, CDH15, CDH3, CDK10, CDK5RAP1, CDKN2B, CEP250, CERCAM, CERS2, CHMP1A, CHMP4B, CNTN2, CPNE7, CSNK1E, CTSK, CTSS, CYBA, DBNDD1, DCST2, DDX17, DEF8, DLGAP4, DMTN, DNMT3B, DOCK8, DPEP1, DRC4, DYNLRB1, E2F1, ECM1, EDEM2, EHBP1, EIF6, EMP1, ENSA, EPB41L1, ERCC2, ERGIC3, ESRP2, FANCA, FBLN1, FGFR3, FLACC1, FTO, GDF5, GDI2, GGT7, GOLPH3L, GPR37, GPRC5A, GRM5, GSS, GSTO1, HDAC4, HEBP1, HERC2, HIPK1, HORMAD1, IFNE, IRX6, ITCH, KIAA0930, KLHL9, KPNA1, LRRC34, LRRN2, LURAP1L, MADD, MAFF, MAP1LC3A, MC1R, MCM4, MDM4, MITF, MIX23, MMP24OS, MPHOSPH6, MTAP, MTUS1, MX2, MYH7B, MYL9, MYNN, NAALAD2, NCOA6, NDRG3, NECAB3, NEURL1, NFS1, NIPAL3, NKD2, NOX4, NPAT, OCA2, ODF2, OTX1, PARP1, PIGU, PIP5K1A, PLA2G6, POMT1, POT1, PRDX1, PROCR, PSMD4, PXMP4, RALY, RBM12, RCAN3, RIN3, RNF166, ROMO1, RPL13, SACK1C, SCAND1, SETDB1, SKIC2, SLC16A8, SLC22A31, SLC45A2, SLK, SMC2, SMU1, SOX4, SPATA2L, SPATA33, SPG7, SPIRE2, SPTAN1, SRPK2, STN1, STRADB, SYNE2, TANGO6, TCF25, TERT, TLCD5, TMEM184B, TMEM237, TMEM81, TNFRSF6B, TOMM22, TP53INP2, TRIOBP, TRPC4AP, TUBB3, TYRP1, UQCC1, UTP4, VPS9D1, WDPCP, XPNPEP1, ZBTB4, ZBTB7B, ZDHHC11, ZFP90, ZNF276, ZNF778, ZNF846, ZNG1A
Column: NIHMS1574209-supplement-2.xlsx-Supplementary_Table_13-Unnamed_1
Caption: the Mediterranean – a highly sun exposed population often under-represented in cutaneous melanoma studies (**Supplementary Table 1**)

Genes (69): ADGRV1, ADTRP, AHNAK, AKAP12, ASAP1, ASIP, ATM, BACH2, CASP8, CCND1, CYP1B1, DCST2, DSTYK, DTNB, DTNBP1, FAT3, FHIP2B, FMN1, FOXD3, FUBP1, GDI2, HDAC4, HDGFL1, HLA-DQB2, IKZF2, IRF4, IRX6, KIAA0930, KLF4, LMO7, MAFF, MAP3K1, MC1R, MCF2L, MED13L, MFSD12, MITF, MKLN1, MPHOSPH6, MTAP, MX2, MYNN, NOTCH2, NWD2, OCA2, PARP1, PLXNB2, PPARGC1B, PTPN14, RAPGEF1, RAPGEF5, RASA3, RREB1, RTEL1, SLC24A4, SLC24A5, SLC45A2, SOX6, STN1, SYNE2, TFAP2B, TLCD5, TMEM163, TMEM38B, TP53, TYR, TYRP1, XPNPEP1, ZFP36L1
Column: NIHMS1574209-supplement-2.xlsx-Supplementary_Table_14-Unnamed_4
Caption: the Mediterranean – a highly sun exposed population often under-represented in cutaneous melanoma studies (**Supplementary Table 1**)

Genes (26): ASIP, BAIAP2L2, CASP8, CDK10, CHMP1A, CLPTM1L, CPNE7, DEF8, FLACC1, GOLPH3L, HORMAD1, KIAA0930, LRRC34, MAFF, MED13L, MPHOSPH6, MSC, MTAP, MX2, OCA2, PARP1, PLA2G6, STMN3, TMEM184B, TNFRSF6B, TYR
Column: NIHMS1574209-supplement-2.xlsx-Supplementary_Table_15-Unnamed_1
Caption: the Mediterranean – a highly sun exposed population often under-represented in cutaneous melanoma studies (**Supplementary Table 1**)

Paper: PMC7255059
